Paper: PMC1458358
Source: Rummagene, which extracts columns of genes from supplementary tables. Genes are given as human symbols even where the study used another organism, and not in the table's order.

Column: 1471-2156-7-20.nxml--Unnamed_0
Caption: 1 for the method selecting the subset with the highest power of detection (Table **3**)  Classification of the selection methods for the power of the subsets to detect an associationC3AR1CCR2CEBPBCSF2FCN3FGL2IFNGIL13IL24IL9LTALTBMC1RPLAUPROCRRELASERPINC1TNFTRADDVTNtotalfinal rank
Genes (20): C3AR1, CCR2, CEBPB, CSF2, FCN3, FGL2, IFNG, IL13, IL24, IL9, LTA, LTB, MC1R, PLAU, PROCR, RELA, SERPINC1, TNF, TRADD, VTN
